Paper: PMC12181166
Gene lists read by software from the paper's tables and supplementary files (Rummagene). Names were converted to human gene symbols, whatever the organism studied; row order is not kept.

Column: 11357_2025_Article_1640.nxml-Table_1-Gene
Genes (6): FLCN, FOCAD, IHH, PRAC2, RPS6, SIK3

Column: 11357_2025_Article_1640.nxml-Table_2-Gene_name
Genes (9): ASXL1, DNAJB13, FLCN, HOXA4, IHH, MESD, RPS6, RWDD1, TET2

Column: 11357_2025_1640_MOESM1_ESM.xlsx-Supplementary_Table_2-Supplementary_Table_2_Gene-based_association_analysis_using_STAAR-O_excl_annotation_weights
Genes (815): AAAS, AASDH, ABCA10, ABCA13, ABCA7, ABCA9, ABCB5, ABCB6, ABCB9, ABCC11, ABCC12, ABCC2, ABCC3, ABCC6, ABCC8, ABCC9, ABCG2, ABHD15, ACAA1, ACAD10, ACAD9, ACADL, ACOT8, ACOX2, ACOX3, ACSM2A, ACSM3, ADAM20, ADAM8, ADAMTS13, ADAMTS20, ADAMTSL4, ADAP2, ADCK2, ADCY4, ADGRE2, ADGRF3, ADGRV1, ADPRHL1, AFM, AGBL1, AGBL2, AGBL3, AGMO, AHNAK2, ALG11, ALKBH3, ALMS1, ALOX15B, ALPK1, ALPK2, AMZ1, ANGPTL4, ANKAR, ANKK1, ANKRD23, ANKRD30A, ANKRD35, ANKS1B, ANKUB1, ANO7, AOC2, AOX1, AP1G2, APEX1, APPL2, ARAP2, ARHGAP8, ARHGEF39, ARL6IP4, ARMC5, ARMH4, ARPC4-TTLL3, ASB14, ASIC3, ASPM, ASPSCR1, ASXL1, ATG4C, ATG9B, ATP10B, ATP13A5, ATP1A4, ATP8B3, ATP8B4, AUNIP, AURKC, B4GALNT2, BANK1, BLM, BPIFB4, BRAT1, BRCA2, BRME1, BTN2A1, BTNL9, C11orf65, C17orf107, C1orf167, C22orf15, C22orf39, C2CD4D, C4orf54, C7, C8B, C9, CACNA2D4, CAPN12, CAPN3, CARS2, CASP10, CATSPERG, CATSPERT, CC2D2A, CCDC102B, CCDC14, CCDC141, CCDC148, CCDC17, CCDC170, CCDC175, CCDC178, CCDC180, CCDC27, CCDC30, CCDC40, CCDC60, CCDC63, CCDC66, CCDC7, CCDC8, CD109, CD163L1, CD36, CDHR3, CENPP, CEP164, CEP290, CEP295NL, CEP57L1, CEP63, CEP95, CES5A, CFAP20DC, CFAP251, CFAP43, CFAP46, CFAP54, CFAP57, CFAP61, CFAP65, CFAP99, CFTR, CGN, CHEK2, CHRNA3, CHRNE, CIDEB, CIMAP2, CLCA4, CLCN1, CLCNKB, CLEC11A, CLTCL1, CLYBL, CMYA5, CNBD2, CNGB3, CNKSR1, CNTLN, CNTRL, COL18A1, COL20A1, COL6A5, COL6A6, CORIN, CORO7, CORO7-PAM16, CPAMD8, CPAP, CPLANE1, CPZ, CR2, CRB2, CROCC2, CROT, CRYBG1, CSNK2A3, CSPP1, CSTPP1, CTBP2, CTC1, CTSA, CUBN, CYP2D6, CYP3A5, DCDC1, DCHS2, DDX51, DDX55, DDX60L, DHCR7, DIS3L, DLEC1, DMGDH, DMXL1, DNAH1, DNAH10, DNAH11, DNAH12, DNAH14, DNAH17, DNAH2, DNAH3, DNAH5, DNAH6, DNAH7, DNAH8, DNAI3, DNAJC28, DNASE1, DNASE2B, DNHD1, DOCK7, DOP1B, DPP7, DPY19L4, DST, DUOX1, DUOX2, DUS2, DYNC2H1, EBNA1BP2, ECD, ECM2, ECT2L, EFCAB13, EFCAB5, EGF, EHBP1L1, ELMO3, ENKUR, ENPP3, ENTPD2, ENTPD4, ENTPD8, EPHA10, EPN3, EPPK1, EPX, ERAP2, ERCC6, ERI2, ERMARD, ERN2, EVPL, EXO1, EXOC3L4, EXOC7, EYS, FAM111A, FAM161A, FAM184A, FAM186A, FAM194C, FAM221B, FAM227B, FAM228B, FAM234A, FAM47E, FAM47E-STBD1, FANCA, FANCM, FARP2, FBXW9, FCGBP, FCRL3, FER1L6, FIGNL1, FILIP1, FLACC1, FLG, FLG2, FLYWCH1, FMO2, FPGT-TNNI3K, FRY, FSIP2, FTCD, GABRD, GALNT18, GASK1B, GBGT1, GBP1, GCKR, GDPD4, GEN1, GGA2, GGA3, GGT1, GIPC3, GJB2, GLYATL1, GLYCTK, GML, GNPDA2, GNPTAB, GPA33, GPNMB, GPR151, GPR179, GPR75-ASB3, GPR78, GPSM2, GRIN3B, GRTP1, GTPBP8, GUF1, GYG1, HAGHL, HASPIN, HBE1, HBG2, HEATR5A, HEATR6, HERC6, HMCN2, HMMR, HPR, HRNR, IDUA, IFIH1, IGFN1, IGSF10, INTS11, INTU, IQCB1, IQCE, IQCN, IQGAP3, ITFG2, ITGA10, ITGA7, ITGAE, ITGB3BP, ITPRID1, JSRP1, KATNIP, KCNU1, KCP, KHNYN, KIAA0586, KIAA1586, KIF16B, KIF19, KIF20B, KIF27, KIF4B, KIF6, KLC4, KLHL33, KLHL35, KLKB1, KRABD1, KRT28, KRT36, KRT82, KRT86, KRTAP10-4, L1TD1, LAMA2, LAMB3, LAMB4, LDHA, LIG3, LIMK2, LIPE, LIPK, LONP2, LOXHD1, LPA, LRRIQ1, LRRIQ3, LRRK2, LRTM3, LTB4R2, LTK, LY75, LY75-CD302, LY9, MALRD1, MAMDC4, MAN2B2, MAN2C1, MAP3K19, MAPK12, MARK4, MAST2, MC1R, MCMDC2, MEAK7, MED12L, MED16, MEGF6, MFRP, MFSD12, MGAM, MIB1, MICAL2, MINDY1, MINDY4, MITD1, MMP26, MNMIP1, MPRIP, MRNIP, MROH2A, MROH2B, MROH8, MSH3, MSS51, MTCL1, MTIF3, MTNAP1, MTUS1, MUC12, MUC16, MUC17, MUC4, MUC6, MUTYH, MYBBP1A, MYBPC2, MYCT1, MYH1, MYH13, MYH15, MYH7B, MYH8, MYO15A, MYO19, MYO1A, MYO7B, MYOF, MYOM2, MYOM3, NAGLU, NAPRT, NBAS, NBEAL1, NBPF3, NDRG2, NDUFS3, NDUFV3, NEB, NEIL1, NEK11, NIPSNAP3A, NLRC4, NLRP13, NLRP5, NLRP6, NLRP8, NLRX1, NOXO1, NPHS1, NRL, NTRK1, NWD1, OASL, OBSCN, OBSL1, ODF2L, OR4D10, OR51B5, OR51G1, OR8J1, OTOF, OTOG, OTOGL, OVCH1, P2RX2, PADI1, PAMR1, PAPLN, PASK, PAX1, PCDH15, PCDHA1, PCDHA10, PCDHA11, PCDHA12, PCDHA13, PCDHA4, PCDHA5, PCDHA6, PCDHA7, PCDHA8, PCDHA9, PCDHB2, PCDHGA10, PCDHGA11, PCDHGA5, PCDHGA6, PCDHGA7, PCDHGA8, PCDHGA9, PCDHGB4, PCDHGB5, PCDHGB6, PCDHGB7, PCK2, PCNX4, PDE11A, PDIA2, PGBD1, PHLDB3, PIGG, PIGQ, PIK3C2G, PIWIL3, PKD1L3, PKHD1, PKHD1L1, PLA2G6, PLA2R1, PLB1, PLD2, PLEKHH1, PLIN4, PMFBP1, PMM2, PNLIPRP1, POLM, POLN, POLQ, PPEF2, PPP1R3A, PRAMEF17, PRDM15, PRH1, PRR5-ARHGAP8, PRSS12, PRUNE2, PSG6, PSG7, PSMG4, PTCD1, PTPRH, PTRH1, PYROXD2, PZP, QRICH2, R3HCC1L, RAB34, RAB44, RABL6, RAPGEF3, RASAL3, RBM44, RECQL4, RETSAT, RGL3, RGPD3, RMI2, RMND5B, RMP64, RNPEP, ROS1, RP1, RP1L1, RSRP1, RTEL1, RTP5, RYR1, SACK1A, SAMD11, SAMD9, SAMD9L, SARDH, SARM1, SCIN, SCN10A, SCN7A, SDSL, SEC31B, SELENOI, SEMG2, SERGEF, SERPINA3, SERPINB11, SERPINB3, SERPINI2, SETD4, SETMAR, SFI1, SGSH, SH3TC1, SH3TC2, SHISA5, SI, SIGLEC1, SLC12A9, SLC17A3, SLC19A1, SLC22A10, SLC22A25, SLC26A1, SLC27A6, SLC2A8, SLC39A5, SLC5A10, SLC60A2, SLC6A16, SLC6A18, SLC6A19, SLCO1B3, SLFN12, SLFN12L, SLFN13, SMC6, SMIM12, SNX19, SOAT2, SPAG1, SPATA31E1, SPATA31H1, SPG11, SPIDR, SPOUT1, SPTBN5, SSH3, STAB2, STAG3, STARD9, STBD1, STEAP2, SUMF1, SYDE2, SYNE1, SYNM, SYNPO2L, SYTL2, SYTL3, SZT2, TACC2, TAF1D, TAPBP, TAS1R1, TAS2R14, TBC1D1, TBL3, TCHH, TCHP, TDO2, TDRD6, TDRD9, TEKTIP1, TEP1, TET2, TEX14, TEX15, TEX9, TG, TGM4, TGM6, THNSL1, TIAM2, TIGD7, TIMP2, TKTL2, TLR1, TMCO4, TMEM63A, TMEM8B, TMPRSS15, TMPRSS9, TNFRSF13B, TOGARAM2, TPO, TRAP1, TRIM15, TRIM17, TRIM22, TRIM45, TRIM5, TRIM50, TRIM58, TRIM6, TRIM6-TRIM34, TRIOBP, TRMT1, TRMT44, TRPA1, TRPM2, TRPM4, TSGA10IP, TSNAXIP1, TSPEAR, TSTD2, TTLL3, TULP3, TVP23C-CDRT4, TXNL4B, UBE3B, UBXN11, UGGT2, UGT1A10, UGT1A5, UGT1A6, UGT1A7, UGT1A8, UGT1A9, ULK4, UMODL1, URB1, USH2A, USP40, USP45, USP6, UTP14C, UTRN, UVSSA, VCF1, VILL, VN1R2, VPS13B, VPS35L, VSIG10L, VTN, VWA3B, VWA8, VWDE, WASHC2A, WDR27, WDR35, WDR87, WDR90, WNK4, WRN, WWOX, XIRP1, XIRP2, XPNPEP3, ZACN, ZAN, ZBBX, ZCCHC4, ZFYVE26, ZGRF1, ZNF100, ZNF135, ZNF138, ZNF180, ZNF197, ZNF211, ZNF226, ZNF235, ZNF254, ZNF263, ZNF268, ZNF28, ZNF280A, ZNF418, ZNF429, ZNF432, ZNF433, ZNF440, ZNF442, ZNF468, ZNF471, ZNF488, ZNF506, ZNF510, ZNF530, ZNF534, ZNF543, ZNF544, ZNF546, ZNF549, ZNF550, ZNF551, ZNF554, ZNF559, ZNF559-ZNF177, ZNF568, ZNF585A, ZNF586, ZNF587, ZNF587B, ZNF594, ZNF598, ZNF599, ZNF620, ZNF662, ZNF676, ZNF677, ZNF701, ZNF717, ZNF721, ZNF729, ZNF732, ZNF77, ZNF774, ZNF780A, ZNF785, ZNF808, ZNF813, ZNF814, ZNF844, ZNF846, ZNF90, ZNF99, ZRANB3, ZSCAN12

Column: 11357_2025_1640_MOESM1_ESM.xlsx-Supplementary_Table_3-Supplementary_Table_4_Annotation_for_single_variants_within_exome-wide_significant_genes_excl_ASXL1_and_TET2
Genes (7): DNAJB13, FLCN, HOXA4, IHH, MESD, RPS6, RWDD1
